Gene lists read by software from the paper's tables and supplementary files (Rummagene). Names were converted to human gene symbols, whatever the organism studied; row order is not kept.

Genes (1024): PTK2B, ATP2B4, TRPV2, NMI, MAD2L1, NHLH2, TMSB4Y, CIDEB, LIN28A, TFDP1, IL22RA2, OPHN1, TP73, SLIT1, KITLG, PRKCE, TARS3, PDE8B, TRPC1, MACROH2A1, GPR4, ANKIB1, DPH5, TPCN1, ZNF580, ACAD10, WNT5A, PIDD1, CFTR, CD70, EPPIN, CFI, SLC4A8, CX3CR1, WNK4, SLC25A36, MACROH2A2, FGF20, AANAT, OR10AC1, ACOT11, LRRK2, SP3, GEMIN4, IFNA16, LMAN1, ITGA4, IL7R, TMEM161A, AGPAT2, DAG1, PINK1, NFKBIA, PRKCQ, SPATA31A5, PRRC2C, SSTR3, SYT4, CDKN1B, MTX2, PCSK1, KLF10, ATP1B2, HLA-DRA, ALK, RAX, HRAS, CACNA1A, NASP, RNF125, PDCD6, TBCD, SMPD3, CREB3L2, ARL2, DNMBP, GPR173, TSLP, BCL2L12, TMOD1, KNDC1, NRG1, KIF16B, TRIM15, ABCB6, SPOCK2, STAT1, PHPT1, POU4F1, CEP83, CD151, SLC6A12, SCARA3, GRK2, NDUFA9, UBA1, ERBB4, MTA1, CTSG, NDUFS8, PSTPIP1, OR2T3, ADIPOQ, KRTAP9-2, MMP2, CHGA, IGLL1, OAT, PDGFB, MAPRE1, CDH20, NFASC, DPYSL2, SLC25A13, CDH19, RHOF, ANO1, CALCRL, AGXT, AHNAK, SAT1, YWHAZ, GBX1, ANPEP, SYNRG, NMNAT3, MARK2, CYP11B1, MPST, ACADS, ODF4, DAB2IP, BAIAP2, WFS1, GOLPH3, TWF1, XDH, OSBPL8, ESRRB, SLC25A37, LRP4, TGFB3, ZMYND11, SMC5, KERA, TRIM27, APOE, KEAP1, AKT1, HAUS4, TBL1XR1, BBS7, TRPM4, ATM, OR2L5, CDK5R1, CAV3, ARID4A, TOPORS, NBN, RACGAP1, NSUN4, RBBP7, POLB, ATR, PSME1, BBC3, BMPR2, STX1B, BCL2L1, POLR2C, HTRA2, RPSA, ZDHHC3, FOSL2, NANOS2, ZMIZ1, TFDP2, MKKS, DYNC1LI2, LRP2, SLC26A5, PLA2G1B, P2RX7, PTEN, COLEC12, PPARGC1A, POLE3, TTBK1, FBN2, TYMP, SLX1A, IGF1R, CBX7, RGP1, DVL1, SMPD2, SGPP1, CDKN2AIP, CYFIP1, CAPN2, IL6, GPR84, RABGEF1, ANAPC15, BRAF, SGPL1, DPM2, RUNX1, CCIN, CSF1, ADM2, TIGAR, RPS6KB1, GTF2H5, SMAD3, H2AC4, DLG2, CRB2, NUP37, WNT4, MALT1, SYT7, TET1, FGF2, MYO1G, RXRB, CAV1, GPD1, UGT1A3, CACNG6, CASP12, SULF2, KCNMB2, PTPRO, STX7, SLC18A2, RETN, UQCRC1, CAPN3, SCN9A, PAK2, MIA2, LRFN3, DRD2, CASP3, SEMA3A, CCT7, HERC1, FARS2, NODAL, UCHL1, TMEM88, DQX1, RAP1A, CXCR2, SERINC3, MOB4, RAP1B, BEND6, IL13, EIF4EBP1, CALCA, PRSS41, ASCL1, DCTN3, CXXC4, SHC2, SERPINE1, ASPH, ATP6V1C2, KCNE1, DPM1, RFWD3, MCAT, GPER1, MARCKS, NEMF, TLR2, DDIT4, CDKL2, SLC11A1, SOX3, HPRT1, TERT, ABL1, ANGPT1, AP2A1, DUSP22, BOK, IL3, SYNGAP1, CRHBP, WNT2, PLK1, RPTN, PPP5C, ATP2B2, OR8D4, EPHB2, WNT9A, G2E3, PPP2R5D, MRPL33, AXL, GAA, MRGPRE, GNB4, ZDHHC23, VEGFD, FAM162A, KCNJ8, DPYSL3, DTYMK, DST, C6, TGFBR3, EFCAB5, PSMD8, VWF, SFTPC, COL1A2, ABCA3, ADAM17, WAS, WHAMM, MAGED1, SRF, SCAF1, SLC25A34, RSPO2, ST3GAL2, FGFR1, STRAP, TF, MTMR4, CFAP54, SCAMP1, LILRB1, KCNJ5, LRRC24, NOTCH4, PPP2R2D, DEFA1, UTS2, SCRIB, KCNQ1, CSGALNACT2, CDK5, GTSE1, KLF9, OTULIN, FSD1, SOX4, SPNS2, KRT80, ABCA13, NKX6-3, NPY, RAF1, DHX32, KCNS1, PAN2, UTP15, DUOX2, GPR39, ANO9, COA6, USP43, ABCG1, TIRAP, USP33, TNFRSF14, EZR, TLR4, GBF1, TAB3, SNX13, H3C10, P2RX6, HFE, CHFR, FAF2, MMGT1, NFXL1, FGF16, BSCL2, ACVR2B, EZH2, H2BC21, UCN2, NUCB1, TWSG1, SF3A3, SLC7A9, AMD1, ITCH, GHRL, MBD5, ESR2, ESCO2, KCNA5, IL6R, PRKACA, PPM1A, ITPR1, SLC12A5, CDC42, CLEC4D, ATP6AP1, JUN, EGR1, KCNV1, MEOX1, NTSR1, GMPPA, PKLR, ZNF281, MUL1, SRC, USP28, NDUFA8, KLB, CD47, SDCBP, L3MBTL1, UQCRHL, SELE, PSMD9, HLA-DRB3, ELMO1, TUBA3C, SHPK, KDELR2, CLIC4, PCGF5, PTPN11, RPL18A, ERBB3, PAFAH1B1, BAG3, NRCAM, GNA12, IGBP1, SCN5A, TAB2, CEACAM16, KIF14, CTNS, TUBB2A, PLCG2, PTTG1IP, ARHGEF10, PTGER3, CUX1, POLN, PERP, RGS7, ACTR2, COL5A2, FOXF1, CHL1, PDX1, SIX4, PRKCD, FGD4, GLI2, IKBKB, RASA1, RINL, OR8B2, PRMT5, UTP14C, RGS14, SPAST, S1PR1, RDH11, RAB35, ENSA, HTR1B, NLRC4, TNFSF10, RB1, NR1H4, PPP2R2A, FES, CSRP2, FXN, SBDS, PTPN6, RP1, FLT3LG, STRA8, RASGRP1, TOR1B, TUBG1, CIT, RET, IFT20, EEF2K, PAX6, PGAM4, CXCL1, SKA1, EPHA8, CD74, KCND2, EEF2, EIF4A3, GBGT1, SMC3, HOXD1, CCNT2, APOA1, NR0B1, ABCC3, NNT, IFNL1, MMP14, C1QTNF3, RAG1, LEO1, BACH2, TNFSF4, UBB, COL1A1, HTR2C, SLC27A6, SHC1, RAB6A, SHTN1, CLIC2, SLC12A3, PRKACG, RBM26, LSM10, ZBED3, USP22, EGF, NSD1, CATSPER3, INSR, TMEM176B, MYH3, STAT2, CCL25, UBQLN1, GDPGP1, ATP13A2, WEE1, PODN, SRD5A1, JOSD1, FN1, STARD3, ONECUT1, MT1A, SLC15A4, NFE2L1, AP1AR, MMP15, ZNF772, BAG6, PNKD, PTX3, PAFAH1B3, SYT16, LAMP3, CIRSR, ROM1, SEMA4C, BAAT, CORO1A, UCP2, PIGB, GJA1, SQSTM1, CHCHD4, TRDN, CALR, GOLGA2, TSSK3, SIRT2, ACSL1, ROCK2, OS9, NOS1, HOXD3, PAK3, OR1Q1, RIPK2, CDK4, MDFI, SLC4A1, PLD6, CDC5L, NMUR2, SPATA18, RPL36, NPHP1, TBXT, EN2, AGPAT4, TNFRSF11A, ZC3HC1, ALG1L2, MAG, INS, RPL29, ADCY6, PSMD12, SERPINB5, GPR132, IRAK3, ZWINT, ING5, MASP1, EIF3F, POLR2J, GRB2, IRF5, VPS33B, TMEM123, TFAP2C, PTPN5, SYTL5, NEUROD1, TBC1D9B, RABGGTB, POSTN, H2AC13, KDM5C, SPP2, TRIM32, IGFBP2, ACOT7, PIAS1, INPP1, DUSP10, TMED9, IFNL3, PRXL2B, KLK7, PRSS3, GIMAP1, IMPG2, RHCG, ESPL1, GTF2F1, GATA4, PLK5, SEC13, CLU, FBXO2, RUFY1, MRPS17, SLC25A2, EPB41L5, APEX1, SPANXB1, ENTPD6, ITGB3, EPHA5, LIN7A, NTMT1, MMP9, WNT1, RPL35, RYR1, SYNPO, COL11A1, CNEP1R1, GEMIN6, PTH, SERPINB1, SIRT3, GSK3B, P2RX1, GATA6, FCN1, MAP2, PTPN4, ATP2C1, FEZ2, UBA52, FOXO4, KRT1, TM9SF2, BECN1, HOXC11, NOSTRIN, SMYD1, GNA15, RCHY1, PAK4, SCGN, GCLC, WNT3, PPP2R5B, RPL32, NPTN, PHKA1, ALDH6A1, PPP3R1, TAF3, IGF2, EPN1, CTNNA2, NUP98, MTOR, B4GALT4, FOXC2, HPCA, INO80, STK11, RAC1, ZNF541, DDRGK1, PRRX1, MUSK, CTSL, CYB5R1, MEGF10, IRAK1, PYDC1, TRIM33, FRS2, SRP54, WNK3, ABCC8, ZNF385A, NOS3, H4C3, BLZF1, RPS2, MAPT, IFNA5, COQ8A, SLC5A2, NGF, MTERF1, GRM7, KRT83, HIP1, TMUB1, KCNT2, PSMB8, MTIF2, HBEGF, SPOP, EP300, OPRK1, FKBP1A, ABCB1, PUSL1, TLX3, SNX22, H4C2, H4C9, ACSF3, SLC39A5, CDHR2, MEN1, ST6GALNAC6, ALG12, NPM1, PYCARD, BCL10, SLAIN2, MTF2, BTBD1, NUP62CL, HDAC3, CD300A, HAUS5, NEK6, TNFRSF25, NCOA1, EPHA7, SLF2, CCL19, HIVEP3, SWAP70, VILL, GLIPR1L1, RGN, SEPSECS, KNL1, RXRA, NTRK3, PCDHAC2, EEF1E1, IL34, SASH1, SOS1, CTH, VANGL2, TBXAS1, ATP6V0A1, PPIL6, RPL19, PSME2, CLSTN3, ASS1, PTPN22, GNG2, IL12B, SOD2, PPARGC1B, IMP3, HMGB2, POMT2, ACTR1A, COX6B1, TBC1D10A, UNCX, ADK, PIK3CA, CMC1, MASTL, ADA, CENPH, UBE2D3, MEF2C, PTPN1, ZNF146, TNNT3, BABAM2, CHD7, RPS6KA1, AEBP1, IL20RA, PSMA3, GRIN3B, SLC24A4, PRNP, DEAF1, CTNNB1, H2BC17, NEFL, H4C12, CENPU, ADRA2C, GJA8, SIGIRR, FRMD8, MGST1, FOXRED1, SLC16A9, PRKAG3, KLC3, WDR19, TFCP2L1, CPT2, ZNF548, CYSLTR1, TNF, PHOSPHO1, RAB1A, H3C8, METTL3, ARPC1B, IQGAP1, TDRD3, FBXW11, RAPGEF1, IL2RB, DIAPH1, PSMF1, IGF2BP1, ZNF335, WNT10A, OR4C13, CDX4, SUCLA2, FMN2, ACTC1, NLGN3, SLC22A6, LMNA, GBP5, RPS3A, IER3, TLN1, PPFIA1, HHLA2, ARRB2, SLC6A3, AMBRA1, UBE2I, WDTC1, LHB, NOXRED1, MAPK15, TGFBR1, SKIL, PA2G4, AVPR2, A4GNT, PIWIL2, B2M, MRGPRX1, APBB1, CCL24, BMP7, NR4A3, ADCYAP1, ASCL2, ANG, CCR6, TARS1, CETN2, ATP5IF1, NSG1, RAB21, VAMP1, CENPL, RNPEP, LYN, MEOX2, TEX38, SLC22A31, MYH10, APOA5, MLX, DNM3, RCOR1, POU4F2, GGCX, SLC44A5, DGKE, ERN2, RAB11FIP5, MLXIPL, BIN3, AGK, PRODH2, PRAMEF4, TRPV4, DEFA1B, SOSTDC1, TADA2B, LRSAM1, PDE3A, RBM5, PSEN1, RGS18, SMAD5, OR2V2, GZMB, FOXN3, WNT7A, KIFC2, RNF8, H4C4, GJA10, CTTN, H1-8, SNX4, PRKCB, BUD13, FBXO4, VNN1, PRKAG2, FGF19, POLR3E, GRHL2, SMC4, ERBB2, OR8B8, SNX5, CTSK, NTRK2, PCNA, PTGER4, FOXO1, HLA-DRB4, CHRNA5, SPARC, MRPL28, COCH, ATP6V1G1, GAS2L1, ZAP70, EMG1, CRY1, TP63, NGFR, SIRT6, NEK2, EIF3H, MCUR1, GLI3, NECTIN2, ADAM10, ATG5, GRM4, PDGFC, CLDN19, KLF4, ARHGDIG, ITPR3, TGFBR2, LAMB1, CA7, TXK, ETV2, ELMOD1, SYT13, SEC24B, NR1I2, DLL1, ADORA2B, FAXDC2, GCH1, DBNL, TPPP3, GPR137B, DKK1, RETSAT, NCAPG, AGBL2, ACTN2, LEF1
Column: pone.0200003.s006.txt--Unnamed_146

Genes (1017): FCER1G, TOR1A, PREB, WFS1, THRB, LAMA2, CDK7, CACNG5, PDGFB, REG3G, DIABLO, PELP1, MAP3K14, AZU1, FADD, CHRNB2, MGRN1, PPM1A, CACNG3, SRSF9, DNAAF19, PLEKHG7, SHMT2, LILRB1, TAL1, MKKS, MNDA, ATRX, PDZD11, ADAMTS9, DPM2, FBXL7, RFWD3, MIP, CD55, DACT1, CCNB1, SALL1, KNG1, ALDH1L2, PRKG1, CYTL1, B3GNT4, GNAI2, H6PD, FGFR2, CYSLTR1, NFATC4, GPAM, SLC35F6, IL4, GJA1, SATB1, LDB1, HJV, CBLB, SCRIB, AMACR, NRXN1, ABCB1, FAM9A, CTBP1, FDX1, CCDC80, MAPK3, COL13A1, PFN4, BRAP, BIRC5, FSHR, OPTN, LMTK3, SHH, AHCYL1, BRS3, ST14, H3-3B, PIK3CA, PTPN23, ARHGEF1, VAMP7, ONECUT1, MDFIC, PSMF1, RAP2B, LINGO1, MT2A, GLUD2, NHERF1, CLEC7A, ACACA, TLR9, PYDC1, TLR6, POGLUT2, KRT14, KCNK10, FBF1, PAX2, CPLANE2, SOAT2, GPC3, TAF1, ZNF385B, CROCC, SLC5A12, NOG, HLA-DRB3, KLC2, UPF3B, SPRY1, DCP1A, TAOK2, TP53BP2, SGSM3, USP44, EIF4A3, CEBPB, ADAMTS16, DENND2D, RPS6KB1, BCL2L14, AMELY, SYN3, IL11, COX4I1, NPM1, KRT15, AARS2, OS9, TTN, TBC1D10A, ETFB, EYA1, HAND1, RAB39B, MUC21, H4C13, GHRL, PSRC1, RPL39L, DVL1, ARHGEF2, AK2, ADCY10, HBP1, ZDHHC13, LHCGR, IL1B, NLRP1, UGT1A1, LAMP1, CRY2, PDGFA, ATP6V0C, SYTL3, TMED2, DDX56, SLC44A1, NPC1, PSPN, PRKAG3, TEX101, UQCC3, ARHGAP23, SEMA3B, CYB5B, GDPD5, TGFBR2, SMC4, PALM3, DHRS9, NIPSNAP1, KCNJ18, SIGMAR1, PI4KB, SMYD1, CLN6, KIF17, EIF2AK1, OSBPL1A, GCH1, PPIA, LMX1A, HGSNAT, TGFB1, THOC6, GCG, DPYSL5, FCRL6, DNAH3, NR1H2, HSD17B10, KAT8, SLC7A7, IFITM1, VEGFC, TMCO6, SYT8, TADA2B, IRF3, VCL, FAM9B, SYVN1, SCN1B, PDE6G, ANK1, CHMP5, RXFP3, SP3, PTK7, TBX20, CSF2, AP2S1, DMTN, CELF3, CDKN1A, ETV1, NPPA, KRT84, EIF4A2, SLC6A5, CNEP1R1, CREBBP, ADAR, TNF, P2RX7, RPL24, GFAP, EPS8L1, PPP2R5A, GDNF, CCT4, SLC25A1, SEL1L, LTBR, SSH2, GALP, SRC, H4C8, ZP4, NDUFA2, IFNG, WDR45B, SLC9B2, PIGM, LATS2, ETV4, NCOA6, SLC24A5, PLXNC1, LGALS3, HLA-DQA2, FGF9, SMG6, SMAD3, RAP1B, SNIP1, EDNRB, HK1, CD1C, CIB2, FTSJ3, ARRB2, SUPV3L1, KRT19, MOCS2, SLC7A9, CLCN4, UCN2, DGAT1, CXCL6, WLS, CPAMD8, INCA1, CD4, EMP1, CCL5, TNFRSF10A, MPO, H2BC3, STXBP1, MAGED1, SOBP, NR1H4, GRID1, AKIRIN1, DLAT, GAS6, POU4F3, ACTN1, UCK1, RTN4RL2, CPQ, CEACAM5, SRD5A3, CYP1A2, RAB3GAP1, GATA3, XDH, GDF2, DHX9, PPP2R5C, GJB6, ERBB4, ARID2, P4HA3, GREM1, DLG1, SULF1, COPS7B, APOC3, CASQ1, MTMR2, BNC1, MYH11, ERLEC1, FFAR1, SVIP, SYNJ2, GNAZ, SLC24A2, GATA5, PKP4, OR4C12, EFS, CNR1, AP1G2, GPI, ZP2, DYRK2, NDUFC1, ACE, PPP2R5E, COPA, ATP5F1C, IL17A, SIRT5, FGF3, SLC35B2, RAE1, GPS2, KCNJ9, PRKACB, ENO1, PITX1, CRELD1, ADM2, HRH2, NPTN, KLHL15, PCSK2, RNASE11, PPP1R12A, UGT1A7, FKBP4, PRKCG, MED17, GPR37L1, ATP6V1D, SLC8B1, PSMD4, DHODH, GCM1, PARVA, SYNGR1, NPFF, TRAF3, CAPN5, EGFL7, HYAL4, GDF7, SERPING1, CPLANE1, WDR19, BMPR1B, IRAK1, LRRK2, AHNAK, SLC6A11, CALCRL, KDM6A, NLRP3, FUBP1, HNF4A, KLRK1, MYH15, NUP85, RRP8, GNRH1, DHX38, SOX7, RIGI, ENPEP, NUDT12, ACSL3, ZNF16, HPN, MRPL38, UBN1, EIF2AK2, KRT1, SLC22A16, SAXO6, MSMO1, HMGXB4, SLC11A1, ELMOD2, MRPL27, ATP6V1E2, SPAG16, SACK1D, SEMA3A, CPEB1, ID1, SLC39A5, KIDINS220, MSX2, EIF4E3, SLC16A10, OPRD1, NRG1, RANGAP1, AKR1C4, DSCC1, RGS12, SEC16A, STS, SAP30L, PPP2CA, PIGQ, WNT5A, NRP1, NCF1, IRX5, IL7, OASL, RET, NDUFS2, ST6GALNAC4, LBP, PSEN1, AP3M1, INPPL1, SFXN5, HLA-A, ICE1, TRMT1, CAPN11, DSG2, AP2M1, SIX3, MRPL36, DMBT1, MT1B, AXIN2, HCRT, CYP1A1, USP17L8, VEGFA, SLC2A9, CCL19, TSPY10, C4A, DLL1, GFPT1, CCL4, GAA, SLC6A15, GHSR, PLCG1, TNR, GNAO1, DMRTC2, PDK2, CREB3L3, HMGCR, SPIRE1, POLR2G, ATG101, PSMB7, WNT7B, ESR1, ABCC5, NUP58, PLN, TDRD5, EPHB3, CPSF7, SOD1, ITGA7, CLK3, EIF2B4, MBOAT4, MTFMT, PNP, SMAD6, ASPDH, IGF2, MBP, TFAP2A, ZBED3, COXFA4, PPP3CB, M1AP, PDHA1, MRM2, THBS1, ATF4, OR4X1, CPT1A, BAK1, HAUS7, PSMA5, SLC39A13, NXF1, PLIN3, ZZZ3, REST, PRKAA2, CBX4, SRF, SEC24B, IFT54, EPS8, NPNT, KLHL1, PSME1, CDK5RAP3, ASAP3, SCN3B, ZNF217, F2RL1, SFMBT1, DDX60, PSME2, OGDHL, TTK, SEC61A1, MED6, CTNND2, OR52N1, RAB6A, LIN7A, GPSM2, APCS, PSMB4, RILP, IGF1R, MGMT, PRKCH, RPS4X, KIF2B, POLD4, S100A7, KDM1A, LRP5, PIN1, PDCD6, CYLD, WASL, RBM18, UBE2J1, C1RL, MYH9, IWS1, RPL6, TCTN2, GATD1, NRTN, TLR5, APOL4, CD3G, SLIT3, PCDH11X, VLDLR, THTPA, ETS2, MORF4L2, FGA, ZFPM1, P2RX4, BTC, WDR62, S100A9, NINL, PFKFB1, PCBP2, AR, LPAR3, XCL2, ACVR1C, NIPBL, CEBPA, KCNK5, IL17RC, HLA-DRA, CEBPG, PPM1B, PDGFRB, B4GALT1, MAD2L2, ACKR3, ELMOD1, C2CD5, RBFOX1, NDUFAB1, STAR, CCND3, MGAT1, IQGAP3, HPS4, PPIL2, SIAH3, MAPK14, GUCY1A2, IRAK3, PDP1, CHORDC1, PCDHA2, LRP2, BATF, AQP6, GPD2, PWP2, EXOC3L4, DEFB106A, PERP, MSL2, SP100, KRT79, COL1A1, DENND1B, DTX1, RPL21, PLS1, SLC38A10, LYG1, C2, CD59, TESPA1, RPS6KA5, TFRC, CARMIL2, UNC13A, MASTL, SCN3A, MAP4K5, ULK1, DNAJB2, ZNF385A, CACNG7, PIGO, ODAD3, PPP1R2, BAD, PTPRD, GLI1, PTCH1, PNPLA8, DGKA, BRAF, MYLIP, DGAT2L6, GJC1, VASP, SDSL, NEU3, HVCN1, ADORA1, AMIGO1, TOB1, HCLS1, CDC25B, DDX1, EDAR, NLN, BMP4, TLR7, JUND, IL12B, SETMAR, MSH2, FGF7, SCGB1A1, VPS4B, PAG1, CTNNB1, PPARA, MEN1, CAD, SPTBN4, LCK, DMGDH, HGF, IL12RB1, IL2, FOXL2, DRD1, SLAMF1, NOTCH4, LRRTM3, PLK1, KDM4D, EFNB3, ALDH3A1, LATS1, CCR7, NTMT1, CACNG4, SNCA, ERP27, IFNA7, NDUFS7, NEU2, MORF4L1, POLR3K, RMP64, DEFA3, SLC8A3, ELANE, SIX2, CDH23, NUP155, RPS27, TNFRSF13C, HSH2D, BBS2, TCAP, DNAI1, MOS, HIF1A, TMIE, NFKB2, ETS1, SRP68, GLS2, ATP6V1G1, FZD3, SKP2, UGT2B4, CDCA5, ARFGEF3, TMEM65, PKD1, CPLX3, SYCP3, HMGCS2, BMP3, AGMAT, PCSK9, TXK, AURKB, KCNE5, ACSM2B, RAP2A, OR2T27, ZFP42, SIRT1, PTK2B, ARAP3, PDCD6IP, FMO1, CENPO, ULK2, RPS19, CENPK, PRR5L, SHISA7, NEURL1, SLC18A3, TLR3, NF1, PPP1R1C, SCN5A, SEMA4G, PTEN, POLR2C, KIF14, ROBO1, GABRR2, NDUFA9, S1PR1, CTBS, LMOD2, STX1A, ERBB3, RAB10, FOXF1, SNRPD2, TRAF6, FARP1, SLITRK3, NOL3, NUP153, ETV5, SMPD1, MYO5A, MIEF1, NET1, SMARCA5, ATP1A4, RHOA, BAX, PRELP, NIPSNAP2, PDGFRA, CNOT6, LEP, IFT56, BECN1, RPL15, CLDN3, PIK3R4, TAS2R31, CLCA1, KLF4, PHETA1, FYN, CDO1, NEGR1, GTF2H5, ACTR8, IGF2R, PCDHGA9, GOLPH3L, MSN, MT3, DNMT1, TIMP3, GOSR2, ZNF219, ENTPD2, SLC29A3, STAT5B, RBP4, OR2A4, HLA-B, ADM, NCAN, LTA, SYTL4, RIMBP2, PRKD1, POLR2J, HLA-DMB, HOXA6, CXCL10, ADRB2, SLC34A1, KCNJ11, ADAM17, ARFGEF1, METTL1, HEXB, TSGA13, SVIL, CCL4L2, CYP4A11, KCTD13, ITPR1, PTGER4, MAP4K1, SOX2, ITGA2B, PRKCQ, APOC1, TGFB2, TSPAN8, CHMP4A, IFT46, MAPRE3, SMARCC1, NECTIN2, U2AF1L4, MAPK8IP3, EP300, KCTD6, GFRA3, KRTAP13-3, LMNA, CHAT, PAX9, PTAFR, CDK4, LIN28A, BCL7B, HIPK1, TAF1L, NFATC2, CCDC66, OAT, EGLN2, TGFB3, NEFL, CENPE, MYH7, TRMT2B, CRTAM, EPHA1, FBXL2, GCGR, DKK3, CD46, KCNT1, AP3B2, OVOL2, MAP2K6, SPATA31D4, JUN, ORAI1, CBFA2T3, EVL, PSMD9, CSNK2A2, SERPINA7, APOA2, S100A14, SCG2, BMP7, TRPM6, BMP2, PBLD, ESPL1, PSMD5, SPATA13, TBX3, IL15, ARIH1, EIF4E, SET, IPMK, KIF13A, WNT7A, PHC1, MBOAT7, ABI2, CHPT1, TH, PI3, NPHP4, HMSD, FTMT, NRBP2, ATP6V1E1, ADAM9, KLHL22, SLC30A9, TLE2, ADRB1, MOG, CATSPER2, FGFR1, CHAMP1, CCDC88A, NEK4, FAM107A, HFE, TRIM33, ASB14, RYR2, MYPN, ADIPOQ, SOX9, FZD4, PAX6, MIXL1, ARL2, ADCY8, FAM131B, LCMT2, DUSP5, CHD2, GCKR, TMOD1, FGF2, S100A10, SIGIRR, FBXO3, GSPT1, LTK, PIAS4, SCGB1D1, FZD2, EFNA1, RPS29, NCBP2L, PGC, CYP17A1, KLF15, SERPINA4, TAPBP, KLF10, FOXF2, BCL2L1, FERD3L, SLC4A2, GUCY2D, F11R, AUNIP, FGFBP1, BMX, DOCK7, ODAM, CYSLTR2, F2, GLRX2, PDE2A, CDK5, TNFRSF4, NHP2, SLC25A15, SLC11A2, AGRN, PEX13, MRE11, PER2
Column: pone.0200003.s006.txt--Unnamed_147

Genes (1014): MAPK7, TAF1C, PSMD13, PRKACG, ADAM22, ENTPD5, ISL1, ACACA, SYN1, STAT1, NRBP2, BID, ERRFI1, TLN1, PRPF18, RNH1, CD83, SAA1, LAGE3, PTK6, NRP1, KIAA1549L, ODAM, ANXA6, VIM, RIPK1, RHBDF2, NR4A2, GSN, NSMF, ADAMTS7, TDRD7, RGS19, PSMD10, SNUPN, DUSP26, GAS6, PTGES, DPYS, INPP5K, TADA3, PARD3, ATM, HRC, ADAM19, SERPINB4, RAPGEF2, PDE5A, GPI, REG3A, PTK2B, BLOC1S2, HPGD, RPL23, PICALM, NAT8, SRI, TP73, DPYSL5, TSPY4, SLC5A1, EDNRB, PID1, GOLIM4, MCMBP, TLR3, DLG1, TP63, AGGF1, STXBP4, STRA6, SNAP25, GAL3ST1, SRR, GCH1, NOD2, CITED1, ACHE, TAF3, TRAM2, NSF, GTF2IRD1, GEMIN6, CEP95, MCOLN3, NF2, CD247, ATP5PD, MAP1S, TRMT44, PHLPP1, CYTH4, SEC62, HMGA1, MEF2C, BBS4, STRBP, CCL4, RPS2, DAXX, PICK1, MALSU1, INSL4, PPM1F, SLC2A4, RAB1B, FLI1, KISS1R, FLNA, PRNP, LRRC8A, ITGB1, CCL3, CDCA7L, CST9L, OR52B6, LARP1, DBF4B, SLC26A7, TNFAIP3, LAMTOR2, LEF1, SP4, MRI1, PTK2, FZD5, CLK1, GRID2IP, RIC8A, FBXO31, LRRC70, DDX5, BLOC1S3, PDK4, TUBB4A, HINFP, ATF5, NDC1, KLHL1, RNF20, UTF1, FAT1, HECTD4, HMBS, SRMS, SLC60A2, VIPR2, PRDX3, UBE2B, HBB, PAQR7, RNF34, NKD2, CEP43, CTNNA2, PKP2, F2RL3, RPS27A, SPHKAP, MYBBP1A, EXOSC6, CXCL11, NSD2, CALHM3, NTF4, TBCA, CDK1, KLK14, MAP3K11, ASCL2, AVP, RNF4, AFAP1L2, EIF2B1, NPY2R, CBL, GNGT1, DEFA4, STX1B, LAMTOR5, TEAD1, TNFAIP1, IKBKB, NOTCH2, GALNT8, ITPR2, S100A13, DSTYK, VAV3, KCNK10, MAP1LC3B2, HLA-DRA, FCER1A, JAML, SART3, CFI, ABAT, NAT16, STK39, CCT3, ARNT2, RAB28, DCLK1, NBN, NEGR1, GPHA2, PIWIL1, FN1, SMAD2, GPAT2, KTN1, SLC37A4, SLC75A1, ATP6V0B, NUP160, DGKB, CHRNB4, MFF, GNA13, RANGRF, PAX8, NOS1, VAX1, TACR2, ADORA2A, CHERP, FLNB, TAF8, CAMLG, SFRP1, LAT, PRPS1, AQP1, BFSP1, COL1A1, TSPAN32, LAMC1, HSP90AB1, MTBP, NEUROD1, VPS11, SLC6A4, TFAP4, SRSF6, RPS5, BRCA1, ZKSCAN3, ITCH, ATRX, SENP6, CHD1L, GTF2H2, UFL1, PLXNB2, SOCS1, TEX15, SOCS5, SUCLG1, UNC13B, TEKT2, TAB1, GRK2, CCR2, GRK1, FRY, HOXD9, LHB, CAPN5, PGS1, MTOR, PIK3CD, RAB43, SPIDR, RGN, ME3, H3-3B, RPS14, WNT5A, AP3S1, SFRP2, SETDB2, ITGAV, FAM20B, CENPA, RPL10A, RND2, VTCN1, ATP6V1G1, NSMCE2, SRD5A1, SRF, COLEC12, MX1, FHL1, GNAL, INTS3, PGLYRP1, LSM5, BMP10, CAV1, MUC4, RSL1D1, ADPGK, SYF2, CATSPER1, MRPS10, GMNN, ESR1, DHX29, GHRH, LRPAP1, ABCB5, PIAS1, FA2H, PTEN, ESPN, PLPPR3, COA1, SEMA4D, ZPR1, NDUFC2, GNB4, PSMD6, MFGE8, PRAME, GALNT9, SCOC, ARF6, CENPF, WAPL, SRSF1, OLFM4, SLC13A5, ATG4C, SYT12, CTSC, ZPBP2, RIT2, LEP, TMED10, SESTD1, KIT, CAPZA1, TSPY8, ACVR1C, IDH3B, DDOST, WNT1, RAD52, PCDHAC1, GDNF, GGCT, SRP72, BMP6, MT3, IL12RB2, WNT8A, RILPL1, FOXN4, GABRQ, ADIPOR2, KAT2B, NCOR1, INPP5F, NPPC, OR52K1, RAC1, IL26, BMP4, LLGL1, H4C5, PAWR, CCL19, CACNB3, INSL3, ATP6V0A4, LAMP2, KRT1, NDST3, CD274, RAB5A, MDM2, PTGER3, MRM3, ADRA2A, CLU, CYP1A2, NPM2, RAN, RIGI, KIF1A, HMGB2, MPPE1, CXCL12, WNT3A, SHISA9, SLAIN2, PGAM4, PSRC1, SLC6A12, PSMD5, CD81, PLAU, CHGA, IL4, CLASP2, SSRP1, RAD9A, CCR7, PTPN2, DCP1B, ITGAM, LRRC7, UQCR11, PBX3, NIPAL3, IL4R, NOX1, PNP, NFE2L2, SLC10A2, FGF19, RIOX1, BCL2L1, SLC1A5, CHMP5, IGF1, PRKD2, SIRT2, SLC12A3, DDX28, AP1M2, RAB21, RCHY1, KCNN4, POLB, TNIP2, RPL22, ADRA1A, MCM10, TYMS, CACNA1F, CHL1, RPS27L, ACTN2, GTPBP10, ASRGL1, HSPA2, HYAL2, PHPT1, UNC13D, ABCD3, CDK4, CSK, MUC16, CXCL9, YY1, RRP8, PIK3R3, SMO, PLA2G4B, HAX1, TTC17, HMGCR, CCKBR, PACSIN1, MT2A, PLCB1, FLRT3, CYB5R2, ANKRD17, KRTAP10-9, SNCA, SLC24A2, OXTR, ALDH6A1, GATA6, GAPDH, CACNG6, PRKAG1, CXCL1, CHD8, PTPRJ, IL1A, BCL10, H3C13, MAFA, FOXA2, CD248, DCTN2, CKAP5, FLT1, OR5T1, SLC7A2, CD40LG, APOE, TSPYL5, PI4KA, IFT122, SEMA4F, ALDH1L1, OR52D1, HTR3C, NKX3-1, ANK1, SKIL, BAD, COX5A, HOXA5, STS, LTA, EPHA8, FFAR3, IL6R, CD40, PDGFB, MIF, IL6, MICA, NLRP2, COPS5, ASIC2, UNK, P2RX2, DYNC1I1, PARP1, CASP9, CNOT6, PLXNA1, ARHGAP35, HNF4A, MACF1, ADCY10, SLFN11, CLN8, RASSF9, NR1H3, TENM2, UBQLN2, ERO1A, PRKCA, CCR8, MYO5A, TELO2, XRCC3, PTTG1IP, SMAD9, SMAD3, DST, VMA21, TGFBR2, DYRK2, CUL3, SYK, IL15, ROMO1, PSMB3, LDHD, CIAPIN1, HECW2, UGT1A4, CYP2E1, USP42, CIB1, CRLF1, CYP7A1, NT5C, WAS, KAT5, POLR3E, ATOH1, TAL2, RPS6KB1, PEX11A, SIX1, ERFE, FZR1, TEKT4, CBY1, SLC22A12, PAIP1, OSM, IVL, HLA-DQB1, PATJ, EDEM3, MICB, PPIL3, HAS2, FGFR1, CARMIL2, TMEM131L, MITF, RPS3, BRAF, FCGR1A, ISY1, ENTR1, FGF10, HAO1, FIG4, KLHL13, ELAPOR1, MYO1A, PLD1, NEK3, WFS1, CTNS, PLEKHA1, PDIA5, MTFR1, SLC25A5, ZDHHC12, CCDC39, PI4K2A, PREX1, EFNB3, PARD6A, DNA2, MAPKAPK5, YWHAE, NF1, KCTD1, MYD88, NRCAM, NPPA, IRAK4, PLA2G4F, RPS15A, SLC8A1, REN, ARV1, THRA, DOCK9, CRNN, SLC25A43, TRIO, PFKL, CNOT11, PKM, RNF19B, IL7, SORD, KEL, ACER2, SRPRA, TPI1, C1QTNF3, POLR2D, COL18A1, HIPK2, MMP14, MED1, CLEC5A, XRCC2, PLK2, NIF3L1, CEP152, XK, CRACR2A, MRPS35, ARHGAP26, MT1B, PDE6D, GATA1, ADRB2, PDCD4, UFD1, PCK1, MGST1, HBEGF, ETV7, KLRK1, FAIM2, SUZ12, LBX1, MRE11, CSPG4, ANKRD6, HSPH1, FGFRL1, PSMD9, TRAF6, NDUFS3, ABCA10, CRTAM, CUL1, CSNK1A1, NPTN, C4A, LSM2, CDK5, SLC1A6, IMPDH1, NLRP6, CELSR3, PPP2CB, PTPRM, KCNH8, IFNA7, ARSB, PRKAG2, TRIP6, PIWIL2, SEC24D, SEMA6C, RPL37, CHPF, APP, SORL1, CCN4, ITPKB, SLC6A20, GPC6, AKAP8L, ATF2, GTF2A1, DDR1, KMT2A, DSN1, PAFAH1B1, MAP2K4, NUDT2, ADCYAP1, CNKSR3, UBE2J1, KAT2A, CTSG, MOAP1, PPP2R5B, EHMT2, KCNQ2, MAP4, FETUB, IL23A, ADCY5, BLM, RNF168, ZFYVE1, SLC30A6, CARF, HPCA, SPTBN4, SYT7, SLC18A2, COQ9, TOB1, AKR1C3, RTN4R, ACTA1, PTAFR, GPX8, FRMD7, CALM1, NOG, BASP1, MYBL2, MYH11, MECP2, PC, SLIT1, LTC4S, KRT4, CACNB2, H2BC12L, FBF1, DUSP22, PPARA, AP2A1, TRIM59, TIMM22, ZNF45, GOLGA8A, TRPC7, DTD2, HTRA2, SLC25A53, SLC4A9, PEX5L, KRT18, HCRT, SLC22A16, PPP3CB, IKBKE, CPS1, TREM2, FGF3, KCTD8, RPSA, UTS2, JAK3, SYT8, APOLD1, AGT, HCCS, RARG, ARHGEF26, STK17B, SEC24B, WFDC6, VCAM1, CDC7, PSEN1, OR4C13, SLC25A32, ECM1, BAHCC1, ZNF622, UBE2L3, ERCC5, PECR, TRIM13, DES, H4C6, FGF2, MCRS1, PLK4, CREBRF, ADGRA3, TBC1D10C, KNSTRN, BTG2, DDX19B, PRKRA, PKIA, SSTR4, RPL13A, NTN5, RAD51C, SKP1, IMP3, SHFL, ATP1A3, GPR158, TRIB3, MTPN, CFH, IL33R, WDR35, PRELID3B, PGLYRP2, EDNRA, PSMB10, HAMP, GRB10, KLK6, IRF1, RACGAP1, SLCO1B3, QDPR, GALNT14, EZR, EBI3, DCLRE1C, KCNJ5, PPIB, GUCY1A1, SDC3, MBL2, APOM, RAP2B, NAB1, PRKAA1, POU3F1, ACVRL1, CHDH, FOXP3, TNFRSF11A, KCNJ10, GRIN3B, RSPO2, FANCI, TNFSF4, XIRP1, YJEFN3, LGALS3BP, UBD, ZYX, CYP46A1, PABPN1, MYH3, DYNC1LI1, SLC30A4, SYTL2, ST6GALNAC5, FNDC3B, TOR1A, KCNH6, PDK3, FGF16, ZEB1, DUOXA2, SLC22A17, ACTN3, NEK6, RASGEF1A, BDH1, SMPD1, TSGA13, SPACA3, SGPP1, NCOA3, RNMT, INHBA, DNAJA3, TOMM6, CAPG, SAR1B, RHO, XCL2, CACNA1D, CACNA1B, OR51V1, PLEK, NTN3, RPS19, SLC25A3, PEX5, PLA2G1B, ANKRD1, DNAJC15, SCYL3, ATP1A2, IRF9, MNT, MTMR3, CAPZA3, SDS, SRPX, RARB, CAD, AGRP, AK1, PLEKHF2, HLA-DRB1, ACOT2, CRY2, GSTM3, CHST12, NDFIP1, SERPINE1, CSF1, TRPC4, NCBP2, SCAP, HIF1A, ILK, TRIM72, FOXRED2, MYOG, SLC32A1, ATP2A2, SENP2, ACTR3B, PLA2G4A, SPHK2, NOP10, RIMS2, SLC1A3, ATP6V1H, TNFSF14, TMEM198, NHERF4, SMAD4, FECH, ETS1, ANK3, ASNS, S100B, ADNP, DLGAP3, CHMP1A, ITGB3BP, HLA-DRB3, TAOK3, SPART, UBE2T, GNAT2, DCTPP1, EDN1, EXOC8, PPIF, NRN1L, NOD1, OMP, PGAP1, ARRB1, GATD3, RNF11, OGFOD1, AGMO, EGF, NPHS1, NODAL, LRRK1, PLD2, ZNF714, OR2T33, TMPRSS7, RAD18, HAND2, VAMP8, RIPK2, KRAS, SNX31, LHCGR, ITGB3, GATA3, RAX, SEH1L, BIRC3, CXCL5, BTRC, ARHGAP5
Column: pone.0200003.s006.txt--Unnamed_148

Genes (987): DQX1, SMG1, FGD5, CLRN1, MTOR, CLIC2, SIRT5, DCK, FBXO42, RPL23A, PSRC1, CD6, VCP, SEL1L, DLX1, XBP1, TTYH3, HTR4, HBEGF, CDH13, NCOA6, CYP17A1, CATSPER3, STX3, ESR2, HOXD8, GGT6, NUP42, SPCS1, CXCL5, ADCY2, SDHAF2, TRPV2, SLIT2, LRFN3, MTMR4, CORO1A, NFIX, PARVA, ENTPD3, EPB41L5, FOXA2, ARHGEF10, SETD1B, MALT1, FSTL4, KCNK3, PPP1CA, TFPI, KIF1A, ATM, KLRC4-KLRK1, KPNB1, YWHAH, CELF3, HLX, BBS2, FXR1, BUB1, ACE2, CASC3, PTBP1, KIF20B, THRB, ACAA1, SCN9A, CLEC4G, MAPK8IP1, POMZP3, USP13, INPP5K, CTSG, PTK2B, PDGFB, OPN1SW, G3BP2, SPTBN1, CRMP1, SMAD6, PLA2G4D, PRDX5, PSAPL1, GBE1, GPER1, IL1B, ABCA6, CDC42, PIP4P2, STRAP, RXYLT1, FOLR1, QDPR, OSGEP, VANGL2, PHOX2B, ALX4, SMG5, SLC2A6, OPHN1, MICALL1, FBP1, CALCOCO2, NUMBL, CCNB1, HOXA10, MCCC2, CYP2E1, LAMB2, LIPT1, ACTR3, PRKCZ, CRX, HLA-DPB1, PTPN22, XPO1, TXNL1, GET3, CCR2, WNT8A, ANKZF1, MUL1, NPHP3, MACF1, CCDC28B, EIF5A, NR4A3, PIP4K2A, NCBP2, TTC9C, BRCA1, SNCA, H1-5, ORC6, MTSS1, BRIP1, DLG4, SCT, RALB, F2R, TRPM4, SPP1, PEX26, RPS12, STX7, IL26, ITGAV, DTX1, SLC30A8, SENP2, GRHL3, NDC1, TRIM54, JAK2, TBX20, GTF2F2, CCR7, PPP3CA, PTPMT1, CDK3, TGFB1, PLA2G4E, TEC, DCLRE1C, DNMT3A, SRPRA, GNL3L, KRTAP13-2, LMCD1, SLC16A4, FCER2, CPNE9, PIM3, RGS9BP, SIRT1, CYP2R1, RNASEH2B, BHMT, SOX15, H2BC1, MAPKAPK5, SRPK2, MMD, SNX6, PCSK5, LOXL1, CLN3, G6PC3, CYP1B1, JPH1, EFNA5, SCARB1, NLGN1, FGD4, DRD2, PPFIA1, OR51D1, EPHA4, RASA1, SLCO1A2, SLC16A9, MTARC1, NCAPH, CRTAC1, SLC25A48, PROK1, CD1D, GRIA3, FAM162A, SLC6A3, USP5, OCSTAMP, MYH9, CYBB, SORBS3, TIMM22, CHFR, LEMD2, TEK, TAF12, SLC1A3, FOLR2, ANGPTL3, SNX16, IFNA6, NOXRED1, CD4, NDRG4, SOX17, ADK, PGR, IL6, HAVCR2, KCNMA1, G3BP1, MARK2, MAPK9, STOM, LRRC7, OR51A4, CAPN10, DDIT3, ATP2A2, CSF2, ANO1, ADRA2A, TADA2B, MET, SLC17A2, POLR3A, CYB5R1, CEP72, CYP20A1, KCNQ1, WFDC1, MX2, TPH2, SUPT4H1, PKD2, POLE, AKT1, PBX3, OR51I2, WASF2, ADRB3, BTG4, PPIH, KCNS2, RBP4, MAPK7, YWHAE, GOLGA7, RANBP3L, TMEM231, ZBTB42, NKX2-8, B3GALT1, GRK6, ACAD9, TRIM49, APBB2, TAB2, SRD5A1, TMIGD2, AURKA, RUVBL1, PRKD2, CABP2, ID2, KIF16B, CCM2, GRB2, PTTG1, FBXO2, HACD2, DHRS9, TNFRSF12A, EIF2S3, PAFAH1B3, TNKS2, IGF1, HBG1, SLC16A10, NDUFA6, H4C9, CTNNB1, NACA, ARHGAP12, UBE2B, SLC26A7, CDKN1B, EPHA8, IFI16, PLAC8, GFRA4, PSMD7, IKZF1, MAP1LC3C, HBB, IFNA8, MYH10, MTNR1B, MIP, BCAP31, HNRNPM, SLC2A2, KCNA7, TNFAIP3, AK5, IL12A, FCER1A, DUSP4, FGF9, UQCR11, TIMM10, TNFSF14, BBS4, BICD1, CLOCK, RRAGA, CASK, UBD, SREBF1, CCL25, HDAC1, KCNAB3, KCTD16, TFRC, ITCH, IPO11, MGP, RAC3, CAST, TNKS, IL18, LSR, FERMT2, SOD3, H6PD, PSME4, OMP, H3-3B, CXCL11, VPS4B, ATP6V1B1, RABEPK, PTTG2, TIMP1, DISC1, F3, CCL15, IFNA13, CDC37, PGC, NKX2-5, NHERF4, ERCC6, BCAR1, RPS27L, DNAJA1, GCLM, PPP3CC, STK4, SELP, LPCAT2, TAC1, GABRA6, FAU, HNRNPA3, RFTN1, KYAT1, GRXCR1, ERBB4, UGT1A1, APOA5, TMEM259, SMAD4, GRK5, C3, ATP9B, SLFN11, KLF1, RNF113A, PRPSAP1, PTPN6, DMD, SLC39A9, KIF19, KIF11, MYSM1, TRAF6, GYS2, PRKAR2B, FFAR2, PAQR8, KCNJ11, H4C12, PRKACG, EDEM1, EVI5, PSD, OR8D1, TFAP2E, ACTN2, DEDD2, CAPRIN1, RBMXL1, SYT1, ZW10, COLQ, CPEB3, SHC4, CLTRN, TIAM1, DHFR, PDE6A, PIK3CA, SNX14, FZD3, NR0B1, PDZK1, OR6C65, BMPR2, TNFRSF11A, NBR1, H2BC21, GLRX2, SYVN1, NUP133, IFNA17, CYP1A1, ATP2B1, APOH, STX4, PDE6D, PHACTR4, TMEM109, PPP1R11, STMN3, SPO11, LAMA5, PML, TAOK1, RPGRIP1, EIF2AK1, PIN1, GHR, CTSW, BDNF, SYK, LHX9, SETX, VAPB, PRAM1, RAB11FIP3, HDAC3, YIPF1, PTGS2, HTRA2, KISS1, EYA1, P2RX3, EIF4G3, MYO1G, SART3, PRIM1, PIAS2, STAT1, MRI1, IQCB1, ATP6V0C, RPGRIP1L, KDM5B, MYOZ1, STN1, APLP2, SLC7A9, BAK1, ADIPOQ, ATP6V0A2, WAPL, VAMP4, KCNIP2, IQGAP3, GREM2, KIF4A, PAK2, SLC11A2, DLL4, LAX1, KRT40, POLR2K, GDF10, ST8SIA5, NRARP, AURKB, HOXD9, RBSN, CRTC3, ITGA8, HMGCR, HIPK2, CCL3, CDC16, CARMIL2, ANXA1, MTHFD2, ALDH1A2, JADE1, MICAL2, PDE2A, ANXA6, METTL8, PGAP2, SCP2, ADIPOR2, FFAR4, TRAIP, ALDH4A1, C3AR1, SPRY3, RPL29, SQLE, KRTAP19-5, ADAMTS5, B4GALT1, PCSK6, SHMT1, NOCT, BLOC1S1, PSEN1, CERS3, TBXA2R, KLC4, RPL7A, KCNQ3, ARRB1, FLNA, PPT1, AIFM1, VPS39, MPC2, SORT1, PAG1, MAPKAPK3, GPSM2, SLC5A2, CHAMP1, CTLA4, CSF2RA, PSMB7, ARSJ, COPG1, PEMT, ITGB4, LIMK1, ICAM1, SDC1, TNFRSF6B, EPHB6, SPN, DAP, SMAD2, ISYNA1, P2RX5, SERPINB5, LRRC41, TAS2R16, PELP1, GH1, REC8, CD36, PHETA2, MOCS2, ITGA2, SRC, CHRD, CNKSR3, CLTC, ZBTB16, NDUFV1, CLINT1, CEP120, BCL11A, STK16, USP6NL, NCAPD2, HACE1, LANCL2, MED12, GCM2, MLH1, STAB1, H4C15, RNF111, PTPRD, MYLK3, SIX2, CYP2D6, SNX5, SLC6A4, SMAD9, PSMB1, DEFA5, CACNA1D, HES3, CATSPER1, MRPL48, PPP2R1A, IL1RN, FAM3D, ALG6, RBBP8, STARD5, HOXA2, TGFB3, SERPINA1, HMBS, PNPLA3, RILP, MECP2, ANXA13, SLC35A3, EPN3, TGFBR1, TMEM120B, NSRP1, IRAK4, ERCC1, CDHR2, METAP1D, RNF6, ECE1, BTRC, GCG, PSMC1, ZSWIM9, OR52H1, TCF15, POLD4, PDE9A, SLC18A2, PIP4K2C, KBTBD12, ZWINT, MAG, FBLN7, VAMP1, SFRP1, GJA4, RBPJ, SHC1, TGFBR2, SLC9A9, SLX1B, UBC, TAF7, FZD2, THNSL2, NUAK1, B4GALT7, DYNC1H1, SHFL, H2BC13, CD59, TMSB15B, RPS19, ZNF630, CRKL, BLM, UBE2K, CDC50B, PAFAH1B1, EPHA2, FGF6, ANK3, NTSR1, PLEKHA8, RPS6KA5, SEMA3C, HELB, PSMD11, RXRA, PSMG2, RAB7A, PRF1, PLTP, SETMAR, AKT2, TCF7L2, LPCAT3, USP47, PDE4C, ING4, GOSR2, SLC6A14, PDGFRB, CSNK2A1, SLC12A1, CEL, HID1, HK2, APAF1, VEGFA, PDK2, CCL4, FNIP1, PIM2, SGCE, PLS3, ELK3, KLHL10, MPST, IRS2, RARG, GNA15, POLE4, PCM1, RBMXL2, EZR, CLIP3, MACROH2A1, SERPINE1, TRAF3, IL15, AGBL5, GALNT11, HMSD, SPINK5, FBXL19, PRKCE, NSF, EGF, CISD2, ITM2C, RAET1G, GBX2, PABPC4, CRYAB, CLTB, PYDC2, PTAFR, NDUFS1, KLC2, LIPH, ADGRB1, GCK, ESR1, CD276, PF4V1, PSMA6, THBS4, AQP1, PDX1, DLG3, MICU2, ATP6V1C2, BDKRB2, BCL2L12, GDF11, MCUB, SEMA4A, TH, TWSG1, DCTN3, PRKCQ, AK1, PCDHB7, TEAD2, KCNK1, SPTBN2, RSPO1, CD84, ELL, GINS4, P2RX1, SPRR4, CEBPD, KLHL20, ZNRF2, CNGB3, SALL1, RORA, DICER1, CARTPT, STK11, SCRIB, DLGAP5, GATA3, DLG1, TBPL1, LACRT, CPNE5, GNAI3, EML1, PHB2, ERCC5, BST2, SIRT2, BFSP1, CHRNA9, TMED10, GYS1, MESP1, PIK3IP1, RPL24, TMPRSS5, UNC13C, STAB2, NTF3, DRC1, NCKAP1L, MAP3K7, LDLRAD4, CHUK, WDR43, PLK1, KIF2A, IL12B, ATP6V1G1, MLC1, BMP4, SMAD1, CAPN1, ADCY6, CD28, ACTR2, IFT54, TXNIP, SUV39H1, ASH1L, CENPV, CPNE1, PLA2G4B, PRPF19, PCYT1A, HSPD1, DAPK3, INPP5D, CAV3, LYN, SSTR4, RAB5A, VIT, RSAD2, ROCK1, RANBP2, PPP1CC, ATP5F1E, NFKBIE, KRAS, AKAP10, GUCY1B1, TMPRSS6, RPA2, HDAC2, REV1, THY1, IFNG, NOTCH3, DPM2, ATP13A2, CASP7, LRP8, OTC, SPRED1, EIF4E, CHRM1, GPD1L, MYO7A, CACNA2D2, DUSP3, EDN3, DGKG, F2, ITGA6, ACD, ZC3H12A, CALCOCO1, SFR1, BDKRB1, TAF1, CCL17, SHANK1, RNGTT, AXIN2, SLC27A4, UNC13B, LPAR1, PRPF3, CEBPG, FGFR2, FBXW11, SCGB1A1, CSTL1, LGR5, GREM1, AZU1, USP19, FGF8, CEND1, EGR1, PIK3R2, ITGB3, AKR1B1, MYF6, WNT5A, SLC6A20, ITGB1, SDHD, TIGIT, CDS2, DVL2, DNAJC15, DPYD, MTMR1, RIC8A, PAK6, PRDM1, AKR1C3, PAIP2B, KIT, RPL13, MMRN2, IL9R, ZFYVE9, PSMD5, HTR2B, CDH1, EREG, EOMES, NR4A2, ELANE, UBA52, HEYL, JAML, DYNLL2, RCC1, NF1, ATF2, FGF13, UNC5B, ASPH, NSD1, ATP13A5, CAMK2B, HEXIM2, TRIB3, SNX9, H4C6, MDFI, RPL10L, TPO, EP300, SRI, ERC1, INPP5B, NRGN, TNFSF4, ETV3, PSMA5, GORASP1, ARRB2, RAN, CENPT, SENP1, FBXO4, RTP5
Column: pone.0200003.s006.txt--Unnamed_149

Paper: PMC6049916 (part 53 of 145)
